Paper: PMC10552650
Gene lists read by software from the paper's tables and supplementary files (Rummagene). Names were converted to human gene symbols, whatever the organism studied; row order is not kept.

Column: Supplemental_Tables.xlsx-Suppl_Table16-Unnamed_1
Caption: mg of tissue per sample, we obtained variable but substantial amounts of total RNA (**Supplemental Table 1**)
Genes (71): RPS3, YBX1, EEF1A1, RPL18, RPL7A, RPS28, RPS15A, EEF1G, ZMAT5, SPARC, EMC10, PLEC, HSPA8, UBC, RPL29, COL1A2, SUMO3, TPT1, RPS14, RACK1, RPL23A, RPS29, RPL5, FECH, UBA52, IGFBP6, RNF215, RPL10, RPS27, CCDC85B, RPS13, RPS16, RPS20, GAPDH, RPL35, AHNAK, RPL14, RPLP2, CD81, FTH1, RPS8, ALDOA, ATP5MC2, EEF1B2, RPL10A, COXFA4, RPS21, RPS25, RPL31, PPDPF, RPL13, RPL37, CHCHD6, HYPK, RPL23, ACTA2, YBX3, DERL3, RPL6, SELENOM, PLEKHS1, RPL37A, COL1A1, RPL26, EEF2, RPS9, RPL9, COL3A1, TFPI2, RPS17, RPLP0

Column: Supplemental_Tables.xlsx-Suppl_Table16-Unnamed_4
Caption: mg of tissue per sample, we obtained variable but substantial amounts of total RNA (**Supplemental Table 1**)
Genes (116): PDK4, ATP5PF, SLC25A4, MYOT, MYL11, SAMM50, RPS4X, MYL6B, ATP5F1D, MYBPC1, CASQ1, ATP2A2, LMOD2, SCN1B, MYH6, GYS1, MDH1, ATP5MC1, MAVS, MYOZ1, PGAM2, OBSCN, MYH2, CLEC3B, MYL3, NDUFS3, MPC2, TPM2, PKM, CASD1, ATP5PD, DUSP23, MYBPC2, C1QBP, NDUFS2, MRPL53, ATF4, ATP2A1, NEB, TNNI2, ENO3, LYPD3, NDUFC1, ALYREF, IDH3B, CRYAB, TTN, AK1, COQ8A, CZIB, ACADVL, HRC, CFAP410, VCP, RPL13A, HSPA2, NDUFA13, TPM1, RYR1, PINK1, DES, NRAP, ACTN2, FHL1, PTP4A3, NOSIP, ACO2, DDIT4L, RPS5, PNPLA2, CHMP2A, NDRG2, SMTNL1, CKM, ACTC1, MB, TNNI1, JUND, WDR1, TNNT3, PRDX5, CA3, IMPDH2, EEF1A2, PYGM, ACTN3, TNNC2, MYL1, NDUFB2, TCIRG1, NDUFA1, TNNC1, ACTG2, MYL2, MRPL49, MDH2, BRMS1, NDUFA10, HSPBP1, ATP5IF1, CALM3, ATP5PB, PFDN5, AAMDC, ACTA1, CKMT2, SLC25A3, PPP1R1A, ATP5F1B, SERPINF1, COL12A1, DCN, TCAP, ATP5F1A, FABP3, FYCO1

Column: Supplemental_Tables.xlsx-Suppl_Table16-Unnamed_7
Caption: mg of tissue per sample, we obtained variable but substantial amounts of total RNA (**Supplemental Table 1**)
Genes (127): PKP3, LMNA, RPL11, S100A10, RPL4, CTNNB1, COL17A1, RPL27A, NDUFS8, SNU13, B2M, RPS12, EVA1A, RPL36, TCHH, MYH9, RPL30, FTL, UBB, HNRNPD, ZNF296, SBSN, CTNNBIP1, TAX1BP3, NDUFB9, CTSB, PLP2, BNIP3, EPS8L1, NOP53, CD74, KRT17, SH3BGRL3, PFN1, RPS24, APOE, KRT16, NDUFAF8, RPL15, SNRPG, ACTG1, S100A2, GPX4, CSNK2B, FKBP9, AP2A1, ABHD14B, ANXA2, RPL18A, JUN, GMPPB, KRT13, SLC25A6, PTPRF, KRT25, TMEM179B, FIBP, LGALS7, EPS8L2, CARS1, RNH1, PTMS, TSPAN9, MAF, OSTC, RPS27A, MYL6, VIM, RPL38, PRDX2, DSP, DDIT4, RPL7, RPS15, SFN, LY6D, RPS6, ERF, RPL32, GNAI2, RPS26, COL6A2, RPL21, TP63, FAU, MAX, MIMS2, PPP2R1A, BTG1, RPL3, YWHAE, ZDHHC24, TMSB4X, KRT14, PPIA, NAPSA, PTMA, RPS3A, HSP90AB1, GSN, RELA, RPS7, ATP5F1E, SSR3, RPL24, LAMTOR4, BLOC1S2, RPL8, RPS2, RPL12, S100A11, HNRNPA2B1, RPL27, NUCB1, RPSA, BAX, MMAB, TACSTD2, NDUFA6, VAMP8, ACTB, ATP5ME, SF1, MRPS6, PLA2G3, RPL39, RPL19

Column: Supplemental_Tables.xlsx-Suppl_Table27-Unnamed_3
Caption: mg of tissue per sample, we obtained variable but substantial amounts of total RNA (**Supplemental Table 1**)
Genes (261): VIM, SBSN, PKM, RPS13, ENO3, RPL23, MB, HSPBP1, NDUFS2, YBX3, TCAP, ATP2A2, NDUFA10, MDH2, NRAP, DDIT4, TSPAN9, RPS20, ACO2, CRYAB, PKP3, BNIP3, COL1A1, MMAB, RPL5, MYH9, AP2A1, GAPDH, RPL27, RNF215, MYH2, RPL18, RPL18A, ALYREF, COL1A2, ATF4, EEF1G, RELA, SLC25A6, UBA52, FABP3, HNRNPA2B1, RPL23A, PLA2G3, BAX, ACADVL, PGAM2, DDIT4L, RPS16, ACTA2, TMEM179B, MDH1, MYL2, CD81, CTSB, HSP90AB1, RPS4X, FKBP9, BTG1, SPARC, HNRNPD, TNNC1, SNRPG, RPS21, S100A11, NOSIP, HSPA2, RPSA, TNNT3, PTPRF, CLEC3B, TPM2, RPL27A, ACTG1, TACSTD2, SAMM50, ZDHHC24, DSP, AAMDC, KRT14, SF1, SLC25A3, RPL37A, ERF, FAU, LY6D, COL12A1, MYBPC1, BLOC1S2, ACTC1, BRMS1, PDK4, KRT13, CASQ1, RPL36, TCHH, TTN, ZMAT5, SLC25A4, IMPDH2, OBSCN, COL3A1, PLP2, MYL3, NDRG2, PYGM, MYOZ1, APOE, SSR3, RPS8, RYR1, ZNF296, RPS26, PLEC, CHMP2A, JUN, LYPD3, TNNI2, RPS2, IDH3B, HRC, ANXA2, RPS5, GPX4, CA3, YBX1, RPS27A, ACTG2, PNPLA2, RPL6, RPL13, EVA1A, TCIRG1, DUSP23, MRPL53, FIBP, COL6A2, COXFA4, NDUFB9, C1QBP, S100A2, RPL3, SH3BGRL3, MYL6, RPL19, AHNAK, EEF1A1, NDUFB2, PRDX2, SERPINF1, YWHAE, RPS27, RPL12, AK1, RPS14, PPDPF, RPS25, SMTNL1, RPL15, CASD1, TPT1, DES, VCP, RPS12, VAMP8, PLEKHS1, WDR1, MIMS2, LMNA, KRT17, RPL24, SFN, RPL35, MAX, ACTN2, RPL37, FHL1, PTMA, TNNI1, NDUFS3, RPL7A, SCN1B, RPL8, TP63, TNNC2, RPL21, COL17A1, MYL1, RPL9, MRPL49, NAPSA, EEF1B2, ACTN3, RPL32, LAMTOR4, FECH, EEF2, S100A10, ATP2A1, FYCO1, LMOD2, SUMO3, RPL38, MAVS, RPL26, CTNNB1, EMC10, MYBPC2, ALDOA, CKM, PPP2R1A, ACTA1, PRDX5, RPL4, PPP1R1A, MYL11, GYS1, GMPPB, MRPS6, NDUFS8, NUCB1, RPL29, B2M, HSPA8, EEF1A2, RPL11, MAF, LGALS7, UBB, EPS8L2, RPL7, ABHD14B, GNAI2, RPS7, RPS29, TFPI2, IGFBP6, CKMT2, NEB, KRT25, MPC2, KRT16, RPS3A, GSN, CD74, PFN1, OSTC, RPS24, RPL13A, HYPK, RPS15A, RPL10A, ACTB, RPS15, TAX1BP3, PINK1, DCN, RPS28, RPS6, EPS8L1, RPS3
